Gene lists read by software from the paper's tables and supplementary files (Rummagene). Names were converted to human gene symbols, whatever the organism studied; row order is not kept.

Genes (28): CAT CLIC3 EEF1G GCLC GCLM GPX2 GPX3 GPX4 GSS GSTA1 GSTM1 GSTM3 HAGH HMOX1 LANCL1 MGST1 MGST2 NFE2L2 NUPR1 OPLAH PGD PRDX1 PRDX2 PRDX3 PRDX5 PRDX6 SOD3 TXN2
Column: cd-24-1055_supplementary_table_s2_suppst2.xlsx-sheet1-Gene_ID

Genes (65): A1CF ACO1 CELF3 CNOT4 CPEB3 DAZAP1 EIF2S1 EIF4B ELAVL2 ELAVL3 FMR1 FXR1 FXR2 G3BP2 HNRNPA1 HNRNPC HNRNPCL1 HNRNPDL IGF2BP1 IGF2BP2 IGF2BP3 KHDRBS1 KHDRBS2 KHDRBS3 MATR3 NOVA2 NUCLEOLIN PABPC1 PABPC5 PPRC1 PTBP1 QKI RALY RBFOX1 RBM28 RBM38 RBM41 RBM42 RBM45 RBM47 RBM5 RBM6 RBM8A SART3 SF3B4 SNRNP70 SNRPA SNRPB2 SRSF1 SRSF10 SRSF2 SRSF3 SRSF7 SRSF9 TARDBP TIA1 U2AF2 YBX1 YBX3 YTHDC1 ZC3H10 ZCRB1 ZFP36 ZNF638 ZRANB2
Column: cd-24-1055_supplementary_table_s5_suppst5.xlsx-motifs_upregulated_GCN1_SH1-motif_rbps; cd-24-1055_supplementary_table_s5_suppst5.xlsx-motifs_upregulated_GCN1_SH2-motif_rbps

Genes (5): GPX2 SLC1A4 SLC3A2 SLC7A1 SLC7A5
Column: cd-24-1055_supplementary_figure_s3_suppsf3.pdf-0-BCAT1

Genes (7): HLA-G MICA MICB NCR3LG1 RAET1E TAP2 ULBP1
Column: cd-24-1055_supplementary_figure_s7_suppsf7.pdf-0-Sg-_5

Paper: PMC12580790
